Paper: PMC2884392
Gene lists read by software from the paper's tables and supplementary files (Rummagene). Names were converted to human gene symbols, whatever the organism studied; row order is not kept.

Column: v1.xml-Table_1-Symbol
Genes (10): IL1A, RPS6KA2, RGS13, NLRP2, ROBO1, MMP7, RORA, CXCL13, PKP2, PLA2G4A
